Source: Rummagene, which extracts columns of genes from supplementary tables. Genes are given as human symbols even where the study used another organism, and not in the table's order.

Genes (16): EGFR, TP53, ERBB4, INPP4B, HRAS, PTEN, NTRK1, BRCA2, INPP4A, FGFR2, KRAS, NRAS, BRAF, ERBB2, PIK3CA, FGFR1
Column: fonc-10-548867.nxml--Genes
Caption: specimen. HER2 amplification was confirmed by the NGS. The detailed results are listed in **Table 1**  Gene alterations before and after treatment of trastuzumab and lapatinib by NGSVariationsKRASHRASNRASBRAFEGFRHER2HER4NTRK1MSITMBTP53BRCA2PTENPIK3CAINPP4AINPP4BFGFR1FGFR2

Paper: PMC7649345
